Paper: PMC7397568
Source: Rummagene, which extracts columns of genes from supplementary tables. Genes are given as human symbols even where the study used another organism, and not in the table's order.

Column: v1.xml-Table_1-Protein
Genes (22): HES1, HES5, ID2, ID4, KLF9, MYRF, MYT1, NFIA, NKX2-2, NKX6-1, NKX6-2, OLIG1, OLIG2, SOX10, SOX17, SOX4, SOX8, SOX9, TCF7L2, YY1, ZBTB7A, ZEB2
